Gene lists read by software from the paper's tables and supplementary files (Rummagene). Names were converted to human gene symbols, whatever the organism studied; row order is not kept.

Genes (6): CRYGS, KNG1, HRG, AHSG, TBCCD1, FETUB
Column: mmc2.xlsx-Table_S2-Unnamed_4

Paper: PMC12314372
